Paper: PMC10884012
Gene lists read by software from the paper's tables and supplementary files (Rummagene). Names were converted to human gene symbols, whatever the organism studied; row order is not kept.

Column: 41698_2024_541_MOESM1_ESM.pdf-0-ACVR1
Genes (14): ATRX, CDK4, DDR2, ESR1, FLT4, HMCN1, KIT, MLH1, NF1, PDGFRB, PTCH1, ROS1, STAG2, VEGFB

Column: 41698_2024_541_MOESM1_ESM.pdf-0-AKT1
Genes (14): B2M, CDK6, DDX3X, FAT1, FLT1, FUBP1, HNF1A, KLF4, MPL, NF2, PIK3CA, PTEN, SDHA, STAT6

Column: 41698_2024_541_MOESM1_ESM.pdf-0-AKT2
Genes (13): BCL2L11, CDKN2A, FBXW7, GNA11, HRAS, KDR, KRAS, MSH2, NOTCH1, PIK3CB, PTPN11, SETD2, TERT

Column: 41698_2024_541_MOESM1_ESM.pdf-0-ALK
Genes (14): BCOR, CDKN2B, DNMT3A, FGF4, GNAQ, IDH1, MAP2K1, MSH6, NR3C1, PIK3R1, RAF1, SMAD4, TP53, VHL

Column: 41698_2024_541_MOESM1_ESM.pdf-0-APC
Genes (14): BRAF, CDKN2C, EGFR, FGFR1, GNAS, IDH2, MAPK1, MTOR, NRAS, PLCG1, RB1, SMARCA4, TRAF7, YAP1

Column: 41698_2024_541_MOESM1_ESM.pdf-0-AR
Genes (13): BRCA1, CHEK2, EPCAM, FGFR2, H3-3A, IRS2, MDM2, MYB, NTRK1, PMS2, RELA, SMARCB1, TSC1

Column: 41698_2024_541_MOESM1_ESM.pdf-0-ARAF
Genes (13): BRCA2, CIC, ERBB2, FGFR3, HDAC4, JAK1, MDM4, MYC, NTRK2, POLE, RET, SMARCE1, TSC2

Column: 41698_2024_541_MOESM1_ESM.pdf-0-ARID2
Genes (13): CBL, CTNNB1, ERBB3, FGFR4, H3C2, JAK2, MEN1, MYCN, NTRK3, POLR2A, RGPD3, SMO, USP8

Column: 41698_2024_541_MOESM1_ESM.pdf-0-ATM
Genes (13): CCND2, DAXX, ERBB4, FLT3, H3C3, KDM5A, MET, NAB2, PDGFRA, PPM1D, RICTOR, SRC, VEGFA

Column: 41698_2024_541_MOESM1_ESM.pdf-4-Hugo_Symbol
Genes (26): ACVR1, ATRX, CBL, CDKN2A, CIC, DAXX, EGFR, ERBB2, ERBB3, FAT1, FLT3, H3-3A, HMCN1, JAK2, KIT, KRAS, MAP2K1, MEN1, NF1, PIK3CA, PPM1D, RAF1, RGPD3, SMO, TERT, TP53

Column: 41698_2024_541_MOESM1_ESM.pdf-5-PIK3CA
Genes (29): ACVR1, AKT1, ALK, BRCA1, CBL, CHEK2, ERBB2, ERBB3, FAT1, FGFR1, FGFR3, FLT3, HMCN1, MET, NF1, NF2, PIK3CB, PIK3R1, RAF1, RGPD3, RICTOR, ROS1, SETD2, SMARCA4, SMO, TERT, TP53, TSC2, YAP1

Column: 41698_2024_541_MOESM1_ESM.pdf-8-Gene
Genes (28): ALK, BCL2L11, CDK4, CDK6, CDKN2A, CHEK2, DICER1, ERBB2, FLT4, IDH2, IRS2, KDR, KLF4, KRAS, MDM2, MDM4, MET, MYC, NF1, NTRK3, PIK3CA, PIK3R1, PLCG1, PTEN, RGPD3, TERT, TRAF7, TSC2
